Paper: PMC10665399 (part 1 of 2)
Gene lists read by software from the paper's tables and supplementary files (Rummagene). Names were converted to human gene symbols, whatever the organism studied; row order is not kept.

Column: 41467_2023_43495_MOESM7_ESM.xlsx-No_damage-Gene_names
Caption: in proximity to RBM42 before and after DNA damage, respectively (Fig. 4d-f; Supplementary Data **5**)  Supplementary Data 5
Genes (1146): AAAS, ABCB7, ABCD3, ABCE1, ACAD9, ACAT1, ACIN1, ACLY, ACOT7, ACOT9, ACSL3, ACSL5, ACTG1, ACTL6A, ACTN4, ADAR, ADNP, ADO, AFG3L2, AGK, AGPAT4, AGPAT5, AGPS, AHCTF1, AHCY, AHNAK, AIFM1, AKAP17A, AKAP8L, ALDH18A1, ALDH1A3, ALDOA, ALYREF, ANLN, ANP32A, ANP32B, ANP32E, ANXA1, ANXA11, ANXA7, AP1G1, AP2A1, AP2A2, AP2B1, AP2M1, AP2S1, API5, APOOL, AQR, ARCN1, ARF4, ARF6, ARG1, ARGLU1, ARIH1, ARL6IP4, ASNS, ATAD1, ATAD3A, ATP13A1, ATP1A1, ATP2A2, ATP5F1A, ATP5F1B, ATP5F1C, ATP5ME, ATP5MG, ATP5PB, ATP5PO, ATP6V1A, BAZ1B, BAZ2B, BCAS2, BCCIP, BCLAF1, BDH1, BLMH, BMS1, BOLA2, BRD2, BRIX1, BUB3, C11orf98, C1QBP, C1orf35, CACTIN, CACYBP, CALML5, CAND1, CANX, CAPN5, CAPRIN1, CAPZB, CARM1, CASP14, CAT, CBX1, CBX3, CBX5, CBX8, CCAR1, CCAR2, CCDC47, CCDC59, CCDC71, CCNT1, CCT2, CCT3, CCT4, CCT5, CCT6A, CCT8, CDC20, CDC40, CDC5L, CDC73, CDCA5, CDK9, CDKN2AIP, CEBPZ, CELF1, CENPV, CFL1, CHAF1A, CHAMP1, CHCHD3, CHD4, CHERP, CHORDC1, CHTOP, CIRBP, CIRSR, CISD2, CKAP4, CKB, CLIC1, CLINT1, CLK1, CLPTM1, CLPX, CLTC, CMAS, CNBP, CNN2, CNN3, COIL, COPA, COPB1, COPS2, COPS4, COPS6, COX7A2, COXFA4, CPNE3, CPOX, CPSF1, CPSF3, CPSF6, CPSF7, CRKL, CRNKL1, CSE1L, CSNK1A1, CSRP1, CSRP2, CSTB, CSTF1, CSTF3, CTBP1, CTBP2, CTDSPL2, CTNNB1, CTNNBL1, CTNND1, CTR9, CTSD, CTTN, CUL1, CUL4B, CWC25, CWC27, CWF19L1, CYB5R3, CYCS, CYP4F11, CYP51A1, DAP3, DARS1, DAZAP1, DCAF13, DCAF7, DCD, DDB1, DDOST, DDX1, DDX10, DDX17, DDX18, DDX21, DDX23, DDX24, DDX27, DDX28, DDX39A, DDX39B, DDX41, DDX42, DDX46, DDX47, DDX49, DDX5, DDX51, DDX52, DDX54, DDX56, DDX6, DEK, DERL1, DHCR7, DHX15, DHX16, DHX30, DHX9, DIMT1, DIS3, DLAT, DNAJA1, DNAJB1, DNAJC13, DNAJC8, DNAJC9, DNM2, DNMT1, DNTTIP2, DPF2, DPM1, DRAP1, DSC1, DSG1, DSG2, DSP, DSTN, EBNA1BP2, EDF1, EEF1A2, EEF1D, EEF1G, EEF2, EFTUD2, EHD4, EIF2S1, EIF3A, EIF3D, EIF3F, EIF4A1, EIF4A3, EIF4B, EIF4G1, EIF4H, EIF6, ELAVL1, ELOB, ELOVL1, EMD, EMG1, ENO1, EPB41L2, EPHA2, ERAL1, ERCC3, ERH, ERLIN1, ESRP1, ETF1, EWSR1, EXOSC1, EXOSC10, EXOSC3, EZR, FAF2, FAM133B, FAM50A, FAR1, FARSA, FARSB, FASN, FASTKD4, FAU, FBL, FBXO11, FBXO22, FDXR, FEN1, FGF2, FHL2, FHL3, FIP1L1, FKBP4, FKBP5, FLNA, FLNB, FLNC, FLOT1, FLOT2, FOXK1, FRG1, FSCN1, FTSJ3, FUBP1, FUBP3, FUS, FXR1, FXR2, G3BP1, GAPDH, GAR1, GLG1, GMPS, GNA11, GNA13, GNAI2, GNAI3, GNAS, GNB1, GNL2, GNL3, GPKOW, GRB2, GSR, GSTO1, GSTP1, GTF2E1, GTF2F1, GTF2F2, GTF2I, GTF3C4, GTPBP10, GTPBP4, H1-0, H1-10, H1-2, H4C1, HACD3, HADHB, HCFC1, HDAC1, HDAC2, HDGF, HDLBP, HEATR1, HELLS, HIGD1A, HLA-A, HLTF, HM13, HMGA1, HMGA2, HMGB1, HMGB2, HMGN4, HNRNPA0, HNRNPA2B1, HNRNPA3, HNRNPAB, HNRNPC, HNRNPD, HNRNPDL, HNRNPF, HNRNPH1, HNRNPH2, HNRNPH3, HNRNPK, HNRNPL, HNRNPM, HNRNPR, HNRNPU, HNRNPUL1, HP1BP3, HSD17B10, HSD17B11, HSD17B4, HSP90AA1, HSP90AB1, HSP90B1, HSPA5, HSPA8, HSPA9, HSPB1, HSPD1, HSPH1, HTATSF1, IARS2, IDH3B, IGF2BP2, IGF2BP3, IK, ILF2, ILF3, ILKAP, IMMT, IMPDH2, INTS3, INTS7, INTS9, IPO5, IQGAP1, ISY1, ITGB1, ITGB4, ITPR3, ITPRID2, IWS1, JUNB, JUP, KDELR1, KDM1A, KHDRBS1, KHSRP, KIF22, KIF2A, KIFC1, KIN, KPLCE, KPNA2, KPNA3, KPNB1, KPRP, KRR1, KRT18, LANCL1, LAP3, LASP1, LBR, LDHA, LDHB, LEMD3, LETMD1, LGALS1, LGALS3, LGALS7, LIG3, LIMA1, LLPH, LMAN1, LMNA, LMNB1, LMNB2, LONP1, LPCAT1, LRPPRC, LRRC59, LSM2, LSM3, LSM4, LSM6, LSM8, LUC7L, LUC7L3, LYAR, MACROH2A1, MACROH2A2, MAGEB2, MAGT1, MAP4, MAPK1, MAPRE1, MAT2A, MAT2B, MATR3, MAX, MBD2, MBNL1, MBOAT7, MCCC1, MCCC2, MCM2, MCM3, MCM4, MCM5, MCM6, MCM7, MCMBP, MCU, MED15, MED19, MEPCE, METAP1, METTL15, MGST1, MGST3, MIF, MISP, MKI67, MORF4L1, MPND, MRPL10, MRPL14, MRPL16, MRPL20, MRPL3, MRPL35, MRPS12, MRPS15, MRPS2, MRPS22, MRPS27, MRPS5, MRRF, MSH2, MSH6, MSI2, MT-CO2, MT-CO3, MT-ND5, MTA1, MTA2, MTA3, MTCH2, MTHFD1, MTHFD1L, MTPAP, MTREX, MYBBP1A, MYCBP, MYH9, MYL6, MYO1B, MYO1C, MYO1D, MYOF, NASP, NAT10, NCBP1, NCBP2, NCBP2AS2, NCLN, NCOA5, NDUFA10, NDUFA12, NDUFA13, NDUFA6, NDUFA9, NDUFB10, NDUFB4, NDUFB5, NDUFB9, NDUFS1, NDUFS2, NDUFS3, NDUFS7, NDUFV1, NDUFV2, NELFA, NELFB, NELFE, NENF, NFYC, NGDN, NIFK, NIP7, NKRF, NOC2L, NOC3L, NOL10, NOL9, NOLC1, NOM1, NONO, NOP2, NOP56, NOP58, NOSIP, NPLOC4, NPM1, NPM3, NSA2, NSF, NSUN2, NSUN5, NTMT1, NUCLEOLIN, NUDC, NUDCD1, NUDT16L1, NUDT21, NUMA1, NUP107, NUP133, NUP153, NUP155, NUP160, NUP188, NUP205, NUP210, NUP35, NUP62, NUP85, NUP93, NUP98, NXF1, OGDH, OGT, OLA1, OSBPL8, OTUB1, P4HB, PABPC1, PABPN1, PAICS, PAPOLA, PAPSS1, PARN, PARP1, PC, PCBP1, PCBP2, PCCA, PCCB, PCMT1, PCNA, PDCD11, PDCD6, PDCD6IP, PDHA1, PDHB, PDIA3, PDIA4, PDIA5, PDIA6, PDLIM5, PDLIM7, PDP1, PDS5A, PES1, PFKP, PFN1, PGAM5, PGD, PGRMC1, PGRMC2, PHB1, PHB2, PHF5A, PHF6, PICALM, PIN4, PIP, PISD, PKM, PKP2, PKP3, PLD3, PLEC, PLIN3, PLIN4, PLRG1, PLS1, PLS3, PMPCB, PNN, PNO1, POGZ, POLDIP3, POLR1A, POLR1C, POLR1F, POLR2A, POLR2B, POLR2G, POLRMT, POP1, POP4, PPA1, PPIA, PPIB, PPIE, PPIG, PPIH, PPIL4, PPM1G, PPP1CA, PPP1CB, PPP1R8, PPP2R1A, PQBP1, PRDX1, PRDX2, PRDX3, PRDX5, PRDX6, PRKDC, PRMT1, PRP4K, PRPF19, PRPF3, PRPF31, PRPF38A, PRPF38B, PRPF4, PRPF40A, PRPF6, PRPF8, PRR11, PSMA1, PSMA2, PSMA3, PSMA4, PSMA5, PSMA6, PSMB1, PSMB2, PSMB3, PSMB4, PSMB5, PSMB6, PSMB7, PSMC1, PSMC2, PSMC3, PSMC4, PSMC5, PSMD11, PSMD12, PSMD13, PSMD14, PSMD2, PSMD3, PSMD4, PSMD6, PSMD7, PSMD8, PSME1, PSME2, PSME3, PSPC1, PTBP1, PTBP3, PTCD3, PTPN1, PTPN11, PTRH2, PUF60, PUM3, PUS7, PWP2, PYCR1, PYCR2, RAB10, RAB13, RAB14, RAB18, RAB21, RAB35, RAB5C, RACK1, RAE1, RALY, RAN, RANBP2, RANBP3, RAVER1, RBBP4, RBBP7, RBM10, RBM12, RBM12B, RBM14, RBM15, RBM17, RBM22, RBM25, RBM26, RBM28, RBM3, RBM34, RBM39, RBM4, RBM42, RBM5, RBM8A, RBMX, RBMX2, RBPJ, RCC1, RCC2, RECQL, RER1, RFC1, RFC2, RFC3, RFC4, RFC5, RING1, RIOX2, RNF20, RNF40, RNGTT, RNH1, RNMT, RNPS1, RO60, RP9, RPA1, RPA2, RPA3, RPF1, RPF2, RPL10, RPL10A, RPL11, RPL13, RPL14, RPL15, RPL18, RPL18A, RPL19, RPL21, RPL22, RPL22L1, RPL23, RPL23A, RPL24, RPL27, RPL27A, RPL28, RPL29, RPL3, RPL30, RPL31, RPL32, RPL35, RPL35A, RPL36, RPL38, RPL4, RPL5, RPL6, RPL7, RPL7A, RPL8, RPL9, RPN1, RPN2, RPP30, RPRD1A, RPRD1B, RPS11, RPS13, RPS14, RPS15A, RPS2, RPS20, RPS23, RPS24, RPS25, RPS28, RPS3, RPS3A, RPS4X, RPS5, RPS6, RPS7, RPS8, RPS9, RPSA, RRAS, RRAS2, RRBP1, RRP12, RRP1B, RRP9, RSL1D1, RSRC1, RSRC2, RTCB, RTF2, RTRAF, RUVBL1, RUVBL2, S100A11, S100A14, S100A16, S100A8, S100A9, SAFB, SAMM50, SAP18, SARNP, SART1, SART3, SBSN, SCYL2, SDAD1, SEC11A, SEC22B, SEC61A1, SEC61B, SEC63, SEPHS1, SERPINB12, SERPINH1, SF1, SF3A1, SF3A3, SF3B1, SF3B2, SF3B3, SF3B4, SF3B6, SFN, SFPQ, SFSWAP, SFXN1, SFXN3, SIN3A, SKIC8, SLC16A1, SLC16A3, SLC1A5, SLC20A2, SLC25A1, SLC25A11, SLC25A12, SLC25A13, SLC25A15, SLC25A22, SLC25A24, SLC25A3, SLC25A4, SLC25A5, SLC25A6, SLC27A4, SLC2A1, SLC39A7, SLC4A1AP, SLC75A1, SLC7A5, SLTM, SMARCA4, SMARCA5, SMARCC1, SMARCD2, SMARCE1, SMC1A, SMC3, SMNDC1, SMPD4, SMU1, SND1, SNIP1, SNRNP200, SNRNP27, SNRNP70, SNRPA, SNRPA1, SNRPB2, SNRPD1, SNRPD2, SNRPD3, SNRPE, SNRPF, SNU13, SNW1, SON, SP100, SP3, SPCS2, SPCS3, SPOUT1, SPTAN1, SPTBN1, SRP14, SRP68, SRP72, SRP9, SRRM1, SRRM2, SRRT, SRSF1, SRSF10, SRSF11, SRSF2, SRSF3, SRSF4, SRSF5, SRSF6, SRSF7, SRSF9, SS18, SSR3, SSR4, SSRP1, STIP1, STOML2, STRAP, STT3A, STT3B, SUB1, SUGT1, SUPT5H, SUPT6H, SURF6, SYMPK, SYNCRIP, TAF15, TAF2, TAGLN2, TAOK2, TARDBP, TBC1D10B, TBL2, TBL3, TCEA1, TCERG1, TCOF1, TCP1, TEAD1, TECR, TES, TEX10, TFRC, TGM1, TGM3, THOC2, THOC6, THRAP3, TIA1, TIAL1, TIMM50, TJP1, TK1, TKT, TM9SF3, TMA7, TMED10, TMEM256, TMEM263, TMEM33, TMEM41B, TMEM70, TMPO, TOMM22, TOMM40, TOP1, TOR1AIP1, TPT1, TPX2, TRA2A, TRA2B, TRAP1, TRIM25, TRIM28, TRIM33, TRIM72, TRIP12, TRIP6, TRIR, TRMT1, TRMT10C, TSLIG3A, TSLIG3B, TSPO, TUBA1B, TUBB, TUBB4B, TUFM, TXN, TXNDC12, TXNDC17, TXNDC5, TXNL1, TXNL4A, U2AF2, U2SURP, UBA1, UBAP2L, UBE2I, UBE2L3, UBE2M, UBE2S, UBL5, UBTF, UFL1, UGDH, UHRF1, UHRF2, UQCR10, UQCRC1, UQCRC2, UQCRQ, USP10, USP3, USP39, USP7, UTP11, UTP15, UTP18, UTP25, UTP3, UTP4, UTP6, VAPA, VARS1, VCP, VDAC1, VDAC2, VDAC3, VPS35, VRK1, WARS1, WDR18, WDR3, WDR36, WDR43, WDR46, WDR5, WFS1, WTAP, XPO1, XRCC4, XRCC5, XRCC6, XRN2, XTBD1, YIPF5, YLPM1, YME1L1, YTHDC1, YWHAB, YWHAE, YWHAQ, YWHAZ, YY1, ZC3H11A, ZC3H13, ZC3H14, ZC3H18, ZCCHC17, ZFR, ZGPAT, ZNF207, ZNF326, ZNF384, ZNF579, ZRANB2, ZYX

Column: 41467_2023_43495_MOESM7_ESM.xlsx-DNA_Damage-Gene_names
Caption: in proximity to RBM42 before and after DNA damage, respectively (Fig. 4d-f; Supplementary Data **5**)  Supplementary Data 5
Genes (1118): AAAS, ABCD3, ABCE1, ACAD9, ACAT1, ACIN1, ACLY, ACOT9, ACSL3, ACSL5, ACTG1, ACTL6A, ACTN4, ADAR, ADNP, ADO, AFG3L2, AGK, AGPAT4, AGPS, AHCY, AHNAK, AKAP17A, AKAP8L, ALDH18A1, ALDH1A3, ALDOA, ALKBH5, ALYREF, ANLN, ANP32A, ANP32B, ANP32E, ANXA1, ANXA11, ANXA7, AP1G1, AP2A1, AP2B1, AP2M1, APEX1, API5, APOOL, AQR, ARCN1, ARF4, ARF6, ARG1, ARGLU1, ARID1A, ARL6IP4, ATAD1, ATAD2, ATAD3A, ATP1A1, ATP2A2, ATP5F1A, ATP5F1B, ATP5F1C, ATP5MG, ATP5PB, ATP5PO, ATP6V1A, AZGP1, BAZ1B, BAZ2B, BCAS2, BCCIP, BCLAF1, BDH1, BLMH, BMS1, BOLA2, BRD2, BRIX1, BUB3, C11orf98, C1QBP, C1orf35, C9orf78, CACTIN, CACYBP, CALML5, CAND1, CANX, CAPN5, CAPRIN1, CAPZA1, CAPZB, CARM1, CASP14, CAT, CBX1, CBX3, CBX5, CBX8, CCAR1, CCAR2, CCDC47, CCDC59, CCDC71, CCNK, CCNT1, CCT2, CCT3, CCT4, CCT5, CCT6A, CCT8, CDC37, CDC40, CDC5L, CDC73, CDK9, CDKN2AIP, CEBPZ, CELF1, CENPV, CFL1, CHAF1A, CHAF1B, CHAMP1, CHCHD3, CHD4, CHERP, CHORDC1, CHTOP, CIRBP, CIRSR, CISD2, CKAP4, CKB, CLIC1, CLINT1, CLK1, CLPTM1, CLPX, CLTC, CMAS, CNBP, CNN2, CNN3, COIL, COPA, COPB1, COPS2, COPS4, COPS5, COPS6, COX7A2, COXFA4, CPNE3, CPOX, CPSF3, CPSF6, CPSF7, CRKL, CRNKL1, CSE1L, CSNK1A1, CSRP1, CSRP2, CSTB, CSTF1, CSTF3, CTBP1, CTBP2, CTDSPL2, CTNNB1, CTNNBL1, CTNND1, CTSD, CTTN, CUL1, CUL4A, CUL4B, CWC25, CWF19L1, CYB5R3, CYCS, CYP4F11, CYP51A1, DARS1, DAZAP1, DCAF13, DCAF7, DCD, DDB1, DDOST, DDX1, DDX10, DDX17, DDX18, DDX21, DDX23, DDX24, DDX27, DDX39A, DDX39B, DDX41, DDX42, DDX46, DDX47, DDX49, DDX5, DDX51, DDX52, DDX54, DDX56, DDX6, DEK, DHCR7, DHX15, DHX16, DHX30, DHX38, DHX9, DIMT1, DIS3, DNAJA1, DNAJB1, DNAJC11, DNAJC13, DNAJC8, DNM2, DNMT1, DNTTIP2, DPM1, DPY30, DRAP1, DSC1, DSG1, DSG2, DSP, DSTN, DUSP11, EBNA1BP2, EDF1, EED, EEF1A2, EEF1D, EEF1G, EEF2, EFTUD2, EHD4, EIF2S1, EIF3D, EIF3E, EIF3F, EIF4A1, EIF4A3, EIF4G1, EIF4H, EIF6, ELAVL1, ELOB, EMD, EMG1, ENO1, EPB41L2, EPHA2, EPPK1, ERAL1, ERCC3, ERH, ERLIN1, ESF1, ESRP1, ETF1, EWSR1, EXOSC1, EXOSC10, EXOSC3, EZR, FAF2, FAM120A, FAM133B, FAM50A, FAR1, FARSA, FARSB, FASN, FASTKD4, FAU, FBL, FBLL1, FBXO11, FBXO22, FDXR, FEN1, FGF2, FHL2, FHL3, FIP1L1, FKBP4, FKBP5, FLNA, FLNB, FLNC, FLOT1, FLOT2, FOSL1, FOXK1, FRG1, FSCN1, FTO, FTSJ3, FUBP1, FUBP3, FUS, FXR1, G3BP1, GAPDH, GAR1, GGCT, GLG1, GMPS, GNA11, GNAI2, GNAI3, GNAS, GNB1, GNL2, GNL3, GPKOW, GRB2, GSDMA, GSR, GSTO1, GSTP1, GTF2B, GTF2E1, GTF2E2, GTF2F2, GTF2I, GTF3C4, GTPBP10, GTPBP4, H1-0, H1-10, H1-2, H4C1, HACD3, HADHB, HCFC1, HDAC1, HDAC2, HDGF, HDLBP, HEATR1, HELLS, HLA-A, HLTF, HM13, HMGA1, HMGA2, HMGB1, HMGB2, HMGN4, HMOX2, HNRNPA0, HNRNPA2B1, HNRNPA3, HNRNPAB, HNRNPC, HNRNPD, HNRNPDL, HNRNPF, HNRNPH1, HNRNPH2, HNRNPH3, HNRNPK, HNRNPL, HNRNPM, HNRNPR, HNRNPU, HNRNPUL1, HP1BP3, HPRT1, HSD17B10, HSD17B11, HSD17B12, HSD17B4, HSP90AA1, HSP90AB1, HSP90B1, HSPA5, HSPA8, HSPA9, HSPB1, HSPD1, HTATSF1, IARS2, IDH3B, IGF2BP2, IGF2BP3, IK, ILF2, ILF3, ILKAP, IMMT, IMPDH2, INTS7, INTS9, IQGAP1, ISY1, ITGB1, ITGB4, ITPRID2, IWS1, JUNB, JUP, KDELR1, KDM1A, KHDRBS1, KHSRP, KIF22, KIF2A, KIFC1, KIN, KPLCE, KPNA2, KPNA3, KPNB1, KPRP, KRR1, KRT18, LANCL1, LAP3, LASP1, LBR, LDHA, LDHB, LEMD3, LETMD1, LGALS1, LGALS3, LGALS7, LIMA1, LLPH, LMAN1, LMNA, LMNB1, LMNB2, LONP1, LPCAT1, LRPPRC, LRRC59, LSM2, LSM3, LSM4, LSM6, LSM8, LUC7L, LUC7L3, LYAR, MACROH2A1, MACROH2A2, MAGEB2, MAGT1, MAP4, MAPK1, MAPRE1, MAT2A, MAT2B, MATR3, MAX, MBNL1, MBOAT7, MCCC1, MCCC2, MCM2, MCM3, MCM4, MCM5, MCM6, MCM7, MCMBP, MCU, MED15, MED19, METAP1, METTL15, MGST1, MGST3, MIF, MISP, MKI67, MORF4L1, MPND, MRPL10, MRPL16, MRPL20, MRPS15, MRPS2, MRPS27, MRPS5, MRRF, MRTO4, MSH2, MSH6, MSI2, MT-CO2, MT-CO3, MT-ND4, MTA1, MTA2, MTA3, MTCH2, MTHFD1, MTHFD1L, MTREX, MYBBP1A, MYCBP, MYH14, MYH9, MYL6, MYO1B, MYO1C, MYO6, MYOF, NASP, NAT10, NCBP1, NCBP2, NCBP2AS2, NCLN, NCOA5, NDUFA10, NDUFA12, NDUFA13, NDUFA6, NDUFA9, NDUFB10, NDUFB9, NDUFS1, NDUFS2, NDUFS3, NDUFS7, NDUFV1, NDUFV2, NELFA, NELFB, NELFE, NENF, NFYC, NGDN, NIFK, NIP7, NKRF, NOC2L, NOC3L, NOL10, NOL6, NOL9, NOLC1, NOM1, NONO, NOP2, NOP56, NOP58, NOSIP, NPLOC4, NPM1, NPM3, NSA2, NSF, NSUN2, NSUN5, NUCLEOLIN, NUDC, NUDCD1, NUDT21, NUMA1, NUP107, NUP153, NUP155, NUP160, NUP188, NUP205, NUP210, NUP35, NUP62, NUP85, NUP93, NUP98, NXF1, OLA1, OSBPL8, OTUB1, P4HB, PABPC1, PABPN1, PAICS, PAPOLA, PAPSS1, PARN, PARP1, PAXX, PC, PCBP1, PCBP2, PCCA, PCCB, PCMT1, PCNA, PDCD11, PDCD6, PDCD6IP, PDHA1, PDHB, PDIA3, PDIA4, PDIA5, PDIA6, PDLIM5, PDLIM7, PDP1, PDS5A, PES1, PFKP, PFN1, PFN2, PGAM5, PGD, PGRMC1, PGRMC2, PHB1, PHB2, PHF5A, PHF6, PICALM, PIN4, PIP, PISD, PKM, PKP3, PLD3, PLEC, PLIN3, PLIN4, PLRG1, PLS3, PML, PNN, PNO1, PNPO, POLDIP3, POLR1C, POLR1F, POLR2A, POLR2B, POLR2G, POLRMT, POP1, POP4, PPA1, PPIA, PPIB, PPIE, PPIG, PPIH, PPIL4, PPM1G, PPP1CA, PPP1CB, PPP1R8, PPP2R1A, PQBP1, PRDX1, PRDX2, PRDX3, PRDX5, PRDX6, PRKDC, PRMT1, PRP4K, PRPF19, PRPF31, PRPF38A, PRPF38B, PRPF4, PRPF40A, PRPF6, PRPF8, PRR11, PSMA1, PSMA2, PSMA3, PSMA4, PSMA5, PSMA6, PSMB1, PSMB2, PSMB3, PSMB4, PSMB5, PSMB6, PSMB7, PSMC1, PSMC4, PSMC5, PSMD11, PSMD13, PSMD14, PSMD2, PSMD3, PSMD4, PSMD6, PSMD7, PSMD8, PSME1, PSME2, PSME3, PSPC1, PTBP1, PTBP3, PTCD3, PTPN11, PTRH2, PUF60, PUM3, PUS7, PWP2, PYCR1, PYCR2, RAB10, RAB13, RAB14, RAB18, RAB21, RAB35, RAB5C, RACK1, RAE1, RALY, RAMAC, RAN, RANBP2, RANBP3, RAVER1, RBBP4, RBBP7, RBM10, RBM12, RBM14, RBM15, RBM17, RBM22, RBM25, RBM26, RBM28, RBM3, RBM39, RBM4, RBM42, RBM5, RBM8A, RBMX, RBMX2, RCC1, RCC2, RECQL, RER1, RFC1, RFC2, RFC3, RFC4, RFC5, RING1, RIOX2, RNF20, RNF40, RNGTT, RNH1, RNMT, RNPS1, RO60, RP9, RPA1, RPA2, RPA3, RPF1, RPF2, RPL10, RPL10A, RPL11, RPL13, RPL14, RPL15, RPL18, RPL18A, RPL19, RPL21, RPL22, RPL22L1, RPL23, RPL23A, RPL24, RPL27, RPL27A, RPL28, RPL29, RPL3, RPL30, RPL31, RPL32, RPL35, RPL35A, RPL36, RPL38, RPL4, RPL5, RPL6, RPL7, RPL7A, RPL8, RPL9, RPN1, RPN2, RPP30, RPRD1A, RPRD1B, RPS11, RPS13, RPS14, RPS15A, RPS18, RPS2, RPS20, RPS23, RPS24, RPS25, RPS28, RPS3, RPS3A, RPS4X, RPS5, RPS6, RPS7, RPS8, RPS9, RPSA, RRAS, RRAS2, RRBP1, RRP12, RRP1B, RRP9, RSL1D1, RSRC1, RSRC2, RTCB, RTF2, RTRAF, RUVBL1, RUVBL2, S100A10, S100A11, S100A14, S100A16, S100A8, S100A9, SAE1, SAFB, SAP18, SAP30BP, SARNP, SART1, SART3, SBSN, SDAD1, SEC22B, SEC61A1, SEC61B, SEC63, SEPHS1, SERPINB12, SERPINH1, SF1, SF3A1, SF3A3, SF3B1, SF3B2, SF3B3, SF3B4, SF3B6, SFN, SFPQ, SFSWAP, SFXN1, SFXN3, SIN3A, SKIC8, SLC16A1, SLC16A3, SLC1A5, SLC25A1, SLC25A11, SLC25A12, SLC25A13, SLC25A15, SLC25A19, SLC25A22, SLC25A3, SLC25A4, SLC25A5, SLC25A6, SLC27A4, SLC2A1, SLC39A7, SLC4A1AP, SLC7A5, SLTM, SMARCA5, SMARCC1, SMARCD2, SMARCE1, SMC1A, SMC3, SMCHD1, SMNDC1, SMU1, SNIP1, SNRNP200, SNRNP27, SNRNP70, SNRPA, SNRPA1, SNRPB2, SNRPD1, SNRPD2, SNRPD3, SNRPE, SNRPF, SNU13, SNW1, SON, SP100, SP3, SPCS2, SPCS3, SPOUT1, SPTAN1, SPTBN1, SREK1IP1, SRP14, SRP72, SRP9, SRRM1, SRRM2, SRRT, SRSF1, SRSF10, SRSF11, SRSF2, SRSF3, SRSF4, SRSF5, SRSF6, SRSF7, SRSF9, SS18, SSB, SSR4, SSRP1, STAG2, STIP1, STOML2, STRAP, STT3A, STT3B, SUB1, SUGT1, SUPT16H, SUPT5H, SUPT6H, SURF6, SYMPK, SYNCRIP, TAF15, TAF2, TAGLN2, TAOK2, TARDBP, TBC1D10B, TBL2, TBL3, TCEA1, TCERG1, TCOF1, TCP1, TEAD1, TECR, TES, TEX10, TFB1M, TFRC, TGM1, TGM3, THOC2, THOC3, THOC6, THRAP3, TIA1, TIAL1, TIMM50, TJP1, TK1, TKT, TM9SF3, TMA7, TMED10, TMEM256, TMEM263, TMEM33, TMPO, TOMM22, TOMM40, TOP1, TOR1AIP1, TPT1, TPX2, TRA2A, TRA2B, TRAM1, TRAP1, TRIM25, TRIM28, TRIM33, TRIM72, TRIP12, TRIP6, TRIR, TRMT1, TRMT10C, TSLIG3A, TSLIG3B, TSPO, TUBA1B, TUBB, TUBB4B, TUFM, TXN, TXNDC12, TXNDC17, TXNDC5, TXNL1, TXNRD1, U2AF2, U2SURP, UBA1, UBAP2L, UBE2I, UBE2L3, UBE2M, UBE2S, UBL5, UBTF, UFL1, UGDH, UHRF1, UHRF2, UQCR10, UQCRC1, UQCRC2, UQCRQ, USP3, USP39, USP7, UTP11, UTP15, UTP18, UTP25, UTP3, UTP6, VAPA, VARS1, VCP, VDAC1, VDAC2, VDAC3, VPS35, VRK1, WDR12, WDR18, WDR3, WDR36, WDR43, WDR5, WTAP, XPO1, XRCC4, XRCC5, XRCC6, XRN2, XTBD1, YIPF5, YLPM1, YME1L1, YTHDC1, YWHAB, YWHAE, YWHAQ, YWHAZ, YY1, ZC3H11A, ZC3H14, ZC3H18, ZCCHC17, ZFR, ZGPAT, ZNF207, ZNF326, ZNF384, ZNF579, ZRANB2, ZYX

Column: 41467_2023_43495_MOESM8_ESM.xlsx-mock-treated_cells-gene_name
Caption: Since RBM4 depletion amended the defect of CDKN1A splicing in VP1**6**  Supplementary Data 6
Genes (1444): AARS1, ABCA13, ABCA2, ABCC2, ABCC3, ABHD12, ABHD14A, ABL1, ABL2, ACADM, ACADVL, ACAP3, ACBD6, ACIN1, ACLY, ACSF3, ACSL5, ACTB, ACTG1, ACTN4, ACTR2, ADAM19, ADAM9, ADGRA3, ADGRL1, AFMID, AGAP1, AGAP4, AGO2, AGO3, AGRN, AHNAK, AIMP2, AKAP12, AKAP13, AKR7A2, AKT1, AKT2, ALG9, AMD1, ANAPC7, ANKHD1, ANKRD10, ANKRD11, ANKRD13D, ANKRD28, ANKS1B, ANKS3, ANO9, ANXA1, ANXA11, ANXA2, AP1B1, AP1G1, AP1S1, AP1S3, AP3D1, AP4S1, APLP2, APP, AREG, ARF1, ARF5, ARFRP1, ARGLU1, ARHGAP12, ARHGAP18, ARHGAP24, ARHGAP29, ARHGAP31, ARHGEF1, ARHGEF12, ARHGEF4, ARID1A, ARID2, ARID4B, ARIH1, ARIH2, ARMCX5-GPRASP2, ARMH1, ARMH3, ARNT, ARPC4-TTLL3, ARRDC1, ASAP1, ASB3, ASH1L, ASPH, ASPSCR1, ASS1, ASXL1, ASXL3, ATAD2, ATAD3A, ATAD3B, ATG12, ATG16L1, ATG4B, ATL2, ATM, ATN1, ATP1B3, ATP2B4, ATP5F1B, ATP6V0E1, ATR, ATRX, ATXN10, ATXN2, ATXN2L, AUP1, AURKB, AZIN1, B4GALT5, BAIAP2, BAIAP2L1, BAZ1B, BAZ2A, BCAM, BCAN, BCAR1, BCL2L2-PABPN1, BCOR, BCR, BICD1, BLTP2, BMP4, BMPR1A, BPTF, BRD4, BRD9, BSG, BTRC, C11orf58, C12orf57, C19orf18, C1orf56, C21orf58, C2orf42, C6orf62, CA8, CABIN1, CACNA1H, CAD, CALM3, CAMK2D, CAMSAP2, CAND2, CAPN15, CAPN2, CAPNS1, CAPRIN1, CAPRIN2, CARD11, CARS1, CARS2, CASP8AP2, CBARP, CBLC, CBR4, CBX3, CBX5, CCAR1, CCDC124, CCDC14, CCDC171, CCDC200, CCDC32, CCDC47, CCDC57, CCDC85C, CCDC91, CCNB1IP1, CCND1, CCND3, CCNL1, CCNL2, CCT5, CCT6A, CD151, CD44, CD46, CD81, CDC27, CDC42BPG, CDCA7L, CDCP1, CDH1, CDK10, CDK12, CDK6, CDKN2A, CDRT4, CELF1, CENPF, CEP170B, CEP295, CEP63, CEP72, CEP85, CEP95, CFL1, CHAD, CHAF1A, CHD3, CHD8, CHEK2, CHKA, CHP1, CHRNA1, CIBAR1, CIDEB, CIRBP, CKAP5, CKB, CLASP1, CLASRP, CLCN3, CLIP2, CLMB, CLNS1A, CLSTN1, CLUH, CMBL, CMIP, CMTM7, CMTM8, CNN2, CNOT1, CNOT6, CNPPD1, COL22A1, COLEC12, COMT, COP1, COPB2, COPE, COPG1, COPS7B, COTL1, COX7A1, COX7C, COXFA4, CPNE7, CPOX, CPSF1, CPSF6, CPT1B, CRACD, CREBBP, CRLF3, CRYBG1, CS, CSE1L, CSKMT, CSNK1E, CSNK1G2, CSNK2A1, CSNK2B, CTBP1, CTBP2, CTC1, CTDSPL2, CTNNA1, CTNNB1, CTNND1, CTR9, CTSB, CTSZ, CTTN, CUX1, CWF19L1, CYB561, CYB5B, CYBA, CYCS, CYRIB, CYTH1, CYTH2, D2HGDH, DAG1, DAGLB, DALRD3, DAZAP1, DCAF5, DCBLD2, DCUN1D1, DCUN1D2, DDHD1, DDIT4, DDX11, DDX17, DDX21, DDX39B, DDX42, DDX5, DDX55, DEF8, DENND4A, DENND4B, DGAT1, DGLUCY, DHFR, DHTKD1, DHX15, DHX30, DHX34, DHX8, DHX9, DIP2A, DIP2C, DIPK1A, DISP2, DKC1, DLG2, DLGAP1, DMPK, DNAH14, DNAJC11, DNAJC5, DNASE1, DNM2, DNMT1, DOC2A, DOCK1, DOT1L, DPCD, DPH7, DPP9, DPY19L1, DPY19L4, DRC4, DRC9, DST, DTYMK, DUS1L, DUSP5, DUSP6, DVL1, DYNC1H1, DYNC1LI2, DYNLL2, DYNLT1, DYRK1A, E2F3, E4F1, ECT2, EDA, EEF1A1, EEF1A2, EEF1B2, EEF1D, EEF2, EFCAB8, EFNA4, EGF, EGR1, EGR3, EHBP1, EHBP1L1, EIF2S3, EIF3A, EIF3B, EIF3E, EIF3G, EIF3K, EIF3M, EIF4A2, EIF4B, EIF4G1, EIF4G2, EIF4G3, EIF4H, EIF5, EIF5A, ELF3, ELOVL5, ELP2, EMC10, EMC4, EME2, EML3, ENGASE, ENO1, ENO4, ENTPD6, EP400, EPB41L4A, EPHB1, EPN1, EPS15, EPS8L2, ERC1, ERCC3, EREG, ERRFI1, ERVMER34-1, ESCO1, ESPN, ESR2, ETNK1, ETV5, EVPL, EWSR1, EXO1, EXOC3, EXOC7, EXOSC2, EXTL3, EZH2, EZR, FAAP20, FAM234B, FAM3C, FANCA, FARP1, FARSB, FASN, FASTKD4, FAT1, FBXL18, FBXL6, FBXO41, FBXO42, FEZF2, FIG4, FKBP10, FKBP8, FKRP, FLII, FLNA, FLNB, FLRT1, FLVCR2, FLYWCH1, FNBP4, FOXC1, FOXF2, FOXH1, FOXK1, FOXK2, FRA10AC1, FRMD5, FRMD6, FSCN1, FTH1, FTL, FUS, FZD3, FZD6, G3BP1, GAA, GABBR1, GALK1, GALNT5, GANAB, GAPDH, GAS6, GATAD2A, GATAD2B, GATD1, GBF1, GCC1, GCN1, GCNT1, GDI2, GIGYF1, GIT1, GLG1, GLRX, GLS, GLUL, GNAI1, GNAS, GNG7, GNL3, GNL3L, GNPTG, GOLGA1, GOLGA4, GPC1, GPRC5A, GPS2, GPT2, GRB2, GREB1, GRIN2D, GRINA, GRM5, GSE1, GSG1L, GSPT1, GSR, GSS, GSTO2, GSTP1, GTF2A1, GTF3C2, GTF3C5, GTPBP2, GTPBP3, H1-0, H1-10, H2AC11, H2BC12, H3-3B, H4C3, HACL2, HAPLN1, HAPSTR1, HAS3, HAUS6, HBG2, HCN1, HDAC1, HDLBP, HECTD4, HELLS, HES7, HFM1, HHAT, HINT3, HJV, HM13, HMGA1, HMGA2, HMGB1, HMGB2, HMGB3, HMGN1, HNRNPA2B1, HNRNPAB, HNRNPC, HNRNPD, HNRNPF, HNRNPH1, HNRNPH3, HNRNPK, HNRNPM, HNRNPR, HNRNPU, HNRNPUL1, HOOK2, HORMAD1, HP1BP3, HPCAL1, HPRT1, HS3ST1, HS3ST4, HS6ST2, HSP90AA1, HSP90AB1, HSP90B1, HSPA12A, HSPA4, HSPA5, HSPA8, HSPA9, HSPD1, HTATSF1, HTT, HUWE1, IARS1, IGF2BP2, IGF2BP3, IL1RAPL1, ILF3, ILRUN, IMPDH2, INO80, INO80E, INPPL1, INTS1, INTS11, INTS4, INTS8, IP6K2, IPO7, IPO9, IRF2BPL, IRS1, ISYNA1, ITCH, ITGA3, ITGB1, ITGB4, ITM2B, ITPR3, ITPRID2, JAM2, JARID2, JHY, JPH3, JPT1, KANSL2, KANSL3, KAT7, KCMF1, KCTD2, KDM4B, KDM6B, KHDC4, KHDRBS1, KHSRP, KIAA0232, KIF18B, KIF1B, KIF1C, KIF24, KIF3B, KIF9, KIFC2, KITLG, KLC1, KLHDC4, KMT2B, KMT2C, KMT2D, KNOP1, KNTC1, KPNA1, KPNA2, KPNA4, KPNB1, KRT19, KRT8, KSR2, LAMA5, LARP1, LARP4, LARS1, LASP1, LBHD1, LDB1, LDHA, LDOC1, LGALS1, LGMN, LLGL2, LMNB1, LMNB2, LMTK1, LONP1, LOXHD1, LPCAT1, LRP12, LRPPRC, LRRC24, LRRC75A, LRRFIP1, LRRN2, LSM8, LTA4H, LTB4R, LTBP3, LTBP4, LUC7L3, MAGED2, MAGI1, MAGT1, MAP1LC3B, MAP2K2, MAP4, MAP7, MAPK1, MAPK12, MAPK1IP1L, MAPK8, MAPK8IP3, MAPKBP1, MAT2A, MATR3, MAVS, MAZ, MBD2, MBD3, MBD6, MBNL1, MCL1, MCM3, MCM4, MDH2, MDM2, MDM4, MDN1, MED12L, MED13, MED13L, MEGF6, MELK, MELTF, MEMO1, MET, METAP2, METTL2B, MGRN1, MIB2, MICALL2, MICU2, MIDN, MKI67, MKNK2, MLEC, MLPH, MLXIP, MLXIPL, MMP19, MMRN2, MOSMO, MPI, MRNIP, MROH1, MRPL3, MSI2, MTA1, MTAP, MTHFD1, MTHFD2, MTMR12, MTOR, MTSS2, MYC, MYH9, MYO18A, MYOF, MYRF, MYT1L, N4BP2L2, NAA38, NACC1, NACC2, NADSYN1, NAP1L1, NARF, NASP, NBEAL2, NCAPD2, NCLN, NCOR1, NCOR2, NDUFA13, NDUFAF3, NDUFV1, NEDD8-MDP1, NELL1, NEMF, NF1, NF2, NFAT5, NFE2L2, NFIC, NFKB2, NFYB, NHERF1, NHLRC2, NHSL1, NIBAN2, NISCH, NKIRAS1, NKRF, NOC2L, NOL11, NOL9, NONO, NOP53, NOP56, NOP58, NOTCH1, NPIPB4, NPLOC4, NPM1, NQO1, NR2C2, NSD1, NSD2, NSMF, NSRP1, NSUN5, NT5C2, NTMT1, NTSR1, NUCKS1, NUCLEOLIN, NUDT13, NUFIP2, NUP153, NUP188, NUP210, NUP58, NUP85, NUP98, NXN, OAZ1, ODC1, OGA, OGFR, OGT, OMG, ONECUT3, OPLAH, OR51B6, OR51I2, OR51M1, OR51Q1, OR52D1, OSBPL1A, OSTC, OTUD5, OXR1, P4HB, PABPC1, PABPC1L, PABPC4, PACS2, PAFAH1B1, PAFAH1B2, PAIP2, PALLD, PAPOLA, PARD6B, PARP10, PARP16, PATJ, PAWR, PAX8, PAXBP1, PBLD, PCBP2, PCBP4, PCDH7, PCED1A, PCGF3, PCM1, PCNT, PDCD11, PDE10A, PDE11A, PDP1, PELI2, PES1, PFKL, PFKM, PFKP, PGAP1, PHACTR1, PHACTR4, PHB2, PHC2, PHLDB2, PHYKPL, PI4KA, PIEZO1, PIGL, PIGX, PIM3, PIN4, PIP5K1A, PKD1, PKM, PKMYT1, PKN2, PKN3, PLCE1, PLCH1, PLD3, PLEC, PLEKHA7, PLEKHG5, PLEKHJ1, PLEKHM2, PLPP2, PLXNA1, PLXNA3, PLXNB2, PMEL, PMM2, PNCK, PNISR, PNN, POGZ, POLA1, POLE, POLG2, POLR1A, POLR2A, POLR2E, POLR2L, POLR3E, POLRMT, POM121L2, PPAN-P2RY11, PPARD, PPEF2, PPIA, PPP1R8, PPP3CA, PPP4R2, PPP6R2, PPP6R3, PPRC1, PRDX1, PRKACA, PRKAR1A, PRKD2, PRKDC, PRMT1, PRPF38B, PRPF4, PRPF40A, PRPF8, PRR13, PRR5-ARHGAP8, PRRC2B, PSAP, PSAT1, PSD3, PSIP1, PSMD4, PSME3IP1, PSME4, PSMG4, PSPC1, PTBP1, PTBP3, PTCD1, PTCD3, PTCH2, PTGES3, PTK2, PTMA, PTMS, PTOV1, PTP4A1, PTPN12, PTPRF, PTPRS, PTRH2, PUM1, PUM3, PUS1, PVR, PXN, PYCR1, PYGB, PYGL, R3HCC1L, RAB10, RAB11A, RAB1B, RAB26, RAB6A, RABGGTB, RABL6, RACGAP1, RACK1, RAD23A, RAD23B, RAD51B, RAD9A, RAI14, RANBP1, RANGAP1, RAP1GAP2, RASGEF1C, RASSF3, RBBP6, RBBP7, RBCK1, RBM12B, RBM26, RBM33, RBM39, RBM4, RBM42, RBM4B, RBM6, RBMX, RBPJ, RC3H2, RCC1, RCC2, RCOR1, RECQL4, REEP3, RELN, RERE, RESF1, REXO1, RGL3, RGPD5, RHBDL1, RHOA, RHOF, RHOT1, RHOT2, RHPN1, RIF1, RIPOR1, RNF10, RNF111, RNF138, RNF149, RNF207, RNF4, RO60, ROCK1, RPA1, RPL10, RPL10A, RPL12, RPL13, RPL13A, RPL14, RPL17-C18orf32, RPL18, RPL18A, RPL19, RPL21, RPL22, RPL23, RPL23A, RPL27, RPL27A, RPL28, RPL29, RPL3, RPL30, RPL31, RPL32, RPL35, RPL37, RPL37A, RPL38, RPL39, RPL4, RPL41, RPL5, RPL7, RPL7A, RPL8, RPL9, RPLP0, RPLP1, RPLP2, RPS11, RPS12, RPS13, RPS14, RPS15, RPS16, RPS17, RPS19, RPS2, RPS20, RPS24, RPS27, RPS29, RPS3, RPS3A, RPS4X, RPS6, RPS6KB2, RPS8, RPSA, RRAS2, RRBP1, RRP1, RSAD1, RTEL1, RTN4, RUVBL1, RXRA, S100A6, S100PBP, SAE1, SAT1, SBF1, SCAMP4, SCNN1A, SEC11A, SEC14L1, SEC22C, SEC24A, SEC31A, SEC61G, SELENOO, SENP3, SENP6, SEPTIN2, SEPTIN9, SERBP1, SERHL2, SET, SETD2, SETD5, SF1, SF3A2, SF3B1, SF3B3, SFPQ, SFT2D2, SGSM2, SGTA, SH2B1, SH3BP2, SH3D19, SH3TC2, SHCBP1L, SHROOM4, SHTN1, SIAE, SIGIRR, SIL1, SIRT7, SKI, SKP2, SLC16A3, SLC1A5, SLC20A1, SLC20A2, SLC25A29, SLC25A3, SLC25A37, SLC25A39, SLC25A43, SLC25A5, SLC26A6, SLC28A1, SLC2A4RG, SLC35B1, SLC37A3, SLC38A1, SLC38A10, SLC38A2, SLC39A6, SLC3A2, SLC4A2, SLC4A7, SLC52A2, SLC6A8, SLC75A1, SLC7A5, SLC7A6OS, SLC9A3, SLCO4A1, SLFNL1, SLK, SLX1A, SMAD3, SMARCA4, SMARCC1, SMARCD2, SMCHD1, SMG5, SMURF2, SNAPC4, SNRNP200, SNRNP70, SNRPA, SNTB2, SNX4, SNX5, SON, SOX4, SPATA20, SPATA21, SPATS2, SPCS3, SPG7, SPIDR, SPIN1, SPINT2, SPPL3, SPRY4, SPTAN1, SQSTM1, SRCAP, SREBF1, SREBF2, SRGAP2B, SRP9, SRPK1, SRPK2, SRRM2, SRRT, SRSF11, SRSF2, SRSF3, SRSF4, SRSF5, SRSF6, SS18L1, SSBP4, SSH1, SSU72, ST3GAL6, ST8SIA6, STAG2, STARD7, STAT4, STAT6, STIP1, STK11, STK25, STK3, STRN3, STX1A, SUGP2, SUMF2, SUN1, SUPT20H, SUPT5H, SUZ12, SYMPK, SYNCRIP, SYNE2, SYNGR2, TACC3, TAF1C, TAF1D, TAF4, TAF7, TAOK1, TAOK2, TASOR2, TATDN2, TBC1D8, TBC1D9B, TBCD, TBL1XR1, TCEA1, TCF25, TCF3, TCF7L2, TCIRG1, TCP1, TEAD1, TEAD2, TECR, TEKTIP1, TENT2, TERB2, TET2, TEX10, TEX22, TFCP2, TGFB1, TGFBR3, TGIF1, THOC1, THOP1, THRAP3, TIAL1, TIMM23B, TIMMDC1, TINAGL1, TIPIN, TKFC, TKT, TMBIM6, TMC5, TMC6, TMED1, TMED2, TMEM107, TMEM165, TMEM167A, TMEM181, TMEM198, TMEM258, TMEM259, TMEM41B, TMPO, TMPRSS15, TMSB10, TNFRSF10B, TNIK, TNPO2, TNRC18, TNRC6A, TOMM20, TONSL, TOP1, TOP2A, TP53, TPBG, TPCN2, TPD52L2, TPR, TPT1, TRA2A, TRA2B, TRABD, TRABD2A, TRAF3, TRAK1, TRAM1, TRAP1, TRAPPC9, TRIM11, TRIM25, TRIM66, TRIM72, TRIM8, TRIO, TRIOBP, TRIP6, TRMT11, TRNP1, TRPV1, TRRAP, TSC2, TSNAXIP1, TSPAN3, TSPAN4, TSR1, TTC3, TTI2, TUBA1B, TUBB4B, TUFM, TUG1, TXLNA, TXNL4A, TXNRD1, TYK2, U2AF2, UBA1, UBA52, UBAC2, UBALD1, UBAP1, UBAP2, UBAP2L, UBASH3B, UBE2G2, UBE2H, UBE2I, UBE2K, UBE2N, UBE2O, UBE2R2, UBE2S, UBE2V2, UBE3C, UBR4, UBR5, UBXN4, UCKL1, UGGT2, UNC45B, UQCC6, URB1, USP10, USP22, USP32, USP34, USP7, UTP23, UTP4, UTRN, VAC14, VCL, VEGFA, VHL, VKORC1L1, VMP1, VPS13A, VPS16, VPS9D1, VTI1A, WAC, WASF2, WDR1, WDR11, WDR33, WDR4, WDR43, WDR5, WDR83, WLS, WNT16, WWC2, WWP1, XPNPEP1, XPO1, XPO4, XPO5, XRCC3, XRCC6, XXYLT1, YAP1, YARS1, YDJC, YEATS2, YJU2, YTHDF2, YTHDF3, YWHAG, YWHAQ, YWHAZ, YY1AP1, ZACN, ZBED3, ZBTB10, ZBTB20, ZBTB48, ZC3H11A, ZC3H18, ZCCHC7, ZDHHC11, ZDHHC2, ZDHHC20, ZFAND1, ZFAND3, ZFHX3, ZFP36L1, ZFP90, ZFP91, ZFTRAF1, ZMIZ2, ZMYM2, ZNF121, ZNF146, ZNF195, ZNF276, ZNF354B, ZNF37A, ZNF500, ZNF518A, ZNF544, ZNF565, ZNF587, ZNF609, ZNF638, ZNF652, ZNF664, ZNF680, ZNF771, ZNF814, ZNF839, ZNF84, ZNRF1, ZSWIM6
